Paper: PMC12098850
Source: Rummagene, which extracts columns of genes from supplementary tables. Genes are given as human symbols even where the study used another organism, and not in the table's order.

Column: 41598_2025_Article_2663.nxml-Table_1-SYMBOL
Genes (8): AOAH CD300A CD84 GPAT3 HK3 LAPTM5 NPL WWC1
